Paper: PMC8654884
Gene lists read by software from the paper's tables and supplementary files (Rummagene). Names were converted to human gene symbols, whatever the organism studied; row order is not kept.

Column: 41598_2021_3166_MOESM1_ESM.docx-0-Gene_official_symbol
Caption: target genes of TSA for treatment of LUAD, and were shown in supplementary Table **S1**  Supplementary Information
Genes (16): SORD, IGF1, NQO1, MET, BMP2, AKR1C1, HSD11B1, NOS3, JAK2, GM2A, BTK, MIF, PLK1, JAK3, F10, LTA4H

Column: 41598_2021_3166_MOESM1_ESM.docx-0-Gene_official_symbol_1
Caption: target genes of TSA for treatment of LUAD, and were shown in supplementary Table **S1**  Supplementary Information
Genes (16): CBR1, FGFR1, PDE3B, PLA2G2A, FABP4, TNNC1, RBP4, PPARG, ADK, CRABP2, HADH, RARA, ADAM33, ALB, GSR, AURKA

Column: 41598_2021_3166_MOESM1_ESM.docx-0-Gene_official_symbol_2
Caption: target genes of TSA for treatment of LUAD, and were shown in supplementary Table **S1**  Supplementary Information
Genes (16): PADI4, GSTA1, WAS, SULT1E1, PGR, HPGDS, ARG1, MTHFD1, CASP1, PNMT, MAOB, CCNA2, BCHE, HNF4G, MMP12, MMP13

Column: 41598_2021_3166_MOESM1_ESM.docx-0-Gene_official_symbol_3
Caption: target genes of TSA for treatment of LUAD, and were shown in supplementary Table **S1**  Supplementary Information
Genes (16): PARP1, CASP3, CFD, GLO1, DCK, HCK, KDR, THRA, PDE5A, LCN2, CES1, MMP7, ANG, ELANE, ACE, MMP8

Column: 41598_2021_Article_3166.nxml--Compound
Caption: In order to further verify the possibility of these **1**  Dock binding free energies(△Gb) and bonds of the proteinsProteins’ residuesTSAAURKAPLK1SORDHSD11B1BTKADAM33TNNC1THRA
Genes (9): SORD, THRA, AURKA, BTK, TNNC1, PRDX2, PLK1, HSD11B1, ADAM33
